Gene lists read by software from the paper's tables and supplementary files (Rummagene). Names were converted to human gene symbols, whatever the organism studied; row order is not kept.

Genes (7): AS3MT, ATP2B1, CASZ1, KCNK3, LSP1, NHLRC2, WNT2B
Column: 13075_2022_2933_MOESM1_ESM.docx-4-Gene
Caption: standard quality control (QC) procedure and genome-wide association studies (GWASs) were conducted by PLINK **1**  Additional file 1: Supplementary methods: Assumptions and mathematical proof for the modified MR with coarsened exposure.Supplementary Table 1. Detailed information on SNPs associated with gout and hypertension contains SNPs associated with gout, heterogeneous SNPs associated with gout, and SNPs associated with HTN. Supplementary Table 2. P-values for the association between SNPs and measured confounders. Supplementary Table 3. Comparing no remove and remove SNPs associated with exposure correlated with measured confounders. Supplementary Figure 1: Flow chart for GWAS procedure of SNP selection under three different settings. Supplementary Figure 2. The results of MR analysis without coarsened exposures after removing SNPs associated without measured confounders. Supplementary Code: Modified MR with coarsened exposures

Paper: PMC9617405
